Source: Rummagene, which extracts columns of genes from supplementary tables. Genes are given as human symbols even where the study used another organism, and not in the table's order.

Genes (68): AADACL4, AMOTL2, ANKRD11, AP2M1, AP2S1, ARID1A, ATP6V1F, B3GALT6, BID, CACNG7, CALR3, CDRT15L2, COL1A1, DIPK2A, DPF2, DSE, EOGT, ETV3, EXT1, EXT2, EXTL3, FAM156B, FAM20B, FHIP1B, FNBP4, FRMD7, GABARAP, GET1, GPHRA, HELZ, HS2ST1, HS6ST1, IFT56, KDM5C, KIF13A, KRTAP5-8, LACC1, LATS2, LRFN4, MGA, MMP9, MYNN, NDST1, NDUFA13, NF2, NLN, OR56A4, PADI3, PAN3, PDCD10, PDLIM2, PEX19, PTGES3, RAB1A, RGL4, SLC35B2, SLCO4C1, SNX13, THEM6, TIMM8A, TMEM165, TP53, TRIM31, UNC5A, WNT9A, ZNF484, ZNF518B, ZNF707
Column: 41467_2025_61688_MOESM3_ESM.docx-0-id

Genes (70): ABCC2, ABCF1, AFF1, ATP6AP1, ATP6V0B, ATP6V0C, ATP6V0D1, ATP6V1A, ATP6V1B2, ATP6V1C1, ATP6V1D, ATP6V1E1, ATP6V1H, BBX, BCAP29, CALML4, CDCA3, CEP162, DBR1, DHX36, ELP5, EXT2, FAM9C, GAPDH, GID8, GLCE, HNRNPA2B1, ITGAV, ITGB5, ITPRID1, LAMB3, LAMTOR2, MEIKIN, METTL14, MOGAT1, NF2, NPPC, OR12D3, OR8J1, PCDH10, PLD1, PRXL2B, RAB36, RABGEF1, RPLP2, SBDS, SERPINB8, SLC25A15, SLC25A26, SLC35B2, SMARCA2, SMARCB1, SPPL3, SRP54, SRPRA, STK32A, STRAP, SYS1, TMEM165, TMT1B, TMX2, TONSL, TRAPPC1, TRAPPC4, TTC4, USO1, VHL, VMA12, ZC3H13, ZPR1
Column: 41467_2025_61688_MOESM4_ESM.docx-0-id

Paper: PMC12259844
